Paper: PMC3014771
Source: Rummagene, which extracts columns of genes from supplementary tables. Genes are given as human symbols even where the study used another organism, and not in the table's order.

Column: IJAD2011-936580.nxml--Gene
Caption: PLCB1, NFAT5, LEF1, and PPP2R2C were decreased in transgenic as compared to nontransgenic mice (**Table 3**)  Fold changes and P values when comparing tg-ArcSwe mice and nontransgenic littermates and when comparing AD patients and control subjects (C)MicroarrayFold changeCCND3LEF1MYCNFAT5NKD2PLCB1PPP2R2CPPP3CBTCF7L2
Genes (9): CCND3 LEF1 MYC NFAT5 NKD2 PLCB1 PPP2R2C PPP3CB TCF7L2
